Paper: PMC11652929
Gene lists read by software from the paper's tables and supplementary files (Rummagene). Names were converted to human gene symbols, whatever the organism studied; row order is not kept.

Column: mmc1.docx-0-Gene_symbol
Genes (44): ACER1, ACER2, ARSA, ASAH1, ASAH2, B4GALT5, B4GALT6, CERK, CERS1, CERS2, CERS3, CERS4, CERS5, CERS6, DEGS1, DEGS2, ENPP7, GALC, GBA1, GBA2, GLA, GLB1, HEXA, HEXB, KDSR, NEU1, NEU2, NEU3, NEU4, SGMS1, SGMS2, SGPP1, SGPP2, SMPD1, SMPD2, SMPD3, SMPD4, SPHK1, SPHK2, SPTLC1, SPTLC2, SPTLC3, UGCG, UGT8
